Gene lists read by software from the paper's tables and supplementary files (Rummagene). Names were converted to human gene symbols, whatever the organism studied; row order is not kept.

Genes (5): LMO1, MICALL2, PMAIP1, RANBP17, SLC40A1
Column: 42003_2020_1430_MOESM4_ESM.xlsx-Supplementary_Data_1-Unnamed_28
Caption: Supplementary Data 1-12

Genes (6): BTBD9, CCDC148, MAP2K5, MEIS1, MYT1, PTPRD
Column: 42003_2020_1430_MOESM4_ESM.xlsx-Supplementary_Data_2-Unnamed_24
Caption: Supplementary Data 1-12

Genes (8): BTBD9, CCDC148, MAP2K5, MEIS1, MYT1, PTPRD, RANBP17, SLC40A1
Column: 42003_2020_1430_MOESM4_ESM.xlsx-Supplementary_Data_3-Unnamed_15
Caption: Supplementary Data 1-12

Genes (15): C15orf61, GLO1, HOXB1, HOXB2, HOXB3, MAP2K5, MDGA1, PCMTD2, PKP4, RANBP17, RGS19, SKOR1, SLC40A1, TCEA2, ZNF804B
Column: 42003_2020_1430_MOESM4_ESM.xlsx-Supplementary_Data_4-Unnamed_6
Caption: Supplementary Data 1-12

Genes (10): BTBD9, CCDC148, LMO1, MAP2K5, MEIS1, MYT1, PMAIP1, PTPRD, RANBP17, SLC40A1
Column: 42003_2020_Article_1430.nxml--Unnamed_5
Caption: The discovery meta-analysis confirmed **1**  Sequence variants associated with RLSGenesSLC40A1RANBP17MICALL2/UNCXLMO1PMAIP1.MEIS1PTPRDMYT1BTBD9CCDC148MAP2K5

Paper: PMC7689502
